Source: Rummagene, which extracts columns of genes from supplementary tables. Genes are given as human symbols even where the study used another organism, and not in the table's order.

Genes (158): ABCA6 ABCA8 ABCC9 ADAMTS15 ADCY2 ADD2 ADM ALOX12 AMOT AMTN ANKRD30B ANKUB1 ANXA3 ARAP3 ATP11A ATP1A2 BGN BPI C14orf39 C1R C1RL CACNA1H CCDC188 CCDC85C CCL28 CD248 CDH1 CDS1 CFD CHN1 CLK1 COA1 CPNE8 DCBLD2 DCN DNAH3 DYSF EFNB2 EFS EMILIN2 ETFDH F2RL2 FAM110B FHAD1 FOXL2NB FRK FRMD4B FRMPD4 FTCD GABBR2 GDA GGCT GLDN GLI3 GNA14 GRAMD1C HAND2 HLX HOXA11 HOXA13 HOXA5 HOXB3 HOXB4 HOXB6 HOXB7 HOXC10 HOXC11 HOXC4 HOXC5 HOXC6 HOXC8 HOXC9 HOXD10 HOXD11 HOXD13 HS3ST3B1 HSPA4L IL17D IL18 INHBA IRX1 ISLR ITGA8 ITGB2 ITM2C KCNJ6 KCTD16 KLHL29 KRT18 KRT8 LAMP5 LGR5 LPXN LRP1 LRRC15 MAB21L2 MAP7D2 MBNL3 MEIS1 MEIS2 MICALL1 MMP9 MOK MRAP2 MYOC NPY1R NRG2 NSA2 NYNRIN OMD PADI2 PAX9 PCDH1 PCDH10 PCDH12 PDE2A PDE4D PGM2 PITX1 PLA2G2A PLAG1 PNMA8B PNRC1 PRAME PTPRQ PXDNL RAB3B RAP1GAP RASL12 RASSF2 RFTN1 RNF152 ROR2 RPLP1 RUNX1T1 SALL1 SFRP4 SFXN2 SHISA3 SKAP2 SLC12A7 SLC67A1 SLC6A15 SMAGP SSBP2 ST3GAL5 STMN3 SUSD2 TBCC TBX18 TBX2 TBX5 TFAP2C TSHZ3 WSCD2 WWC3 XRRA1 ZBED8
Column: ncomms14852-s2.xls-Supplementary_Data_1-Gene_ID
Caption: Supplementary Data 1List of identified position and diagnosis specific transcripts by supervised cluster analysis of RNA sequencing data. Supervised cluster analysis of RNA sequencing data in synovial fibroblasts (n=21) of different anatomic locations and different diagnoses based on the union of genes found differentially expressed in each individual comparison. From each comparison the 25 most significant genes (satisfying a minimum log2 difference of 0.5 and maximum p-value of 0.05) were used

Genes (157): ABCA6 ABCA8 ABCC9 ADAMTS15 ADCY2 ADD2 ADM ALOX12 AMOT AMTN ANKRD30B ANKUB1 ANXA3 ARAP3 ATP11A ATP1A2 BGN BPI C14orf39 C1R C1RL CACNA1H CCDC85C CCL28 CD248 CDH1 CDS1 CFD CHN1 CLK1 COA1 CPNE8 DCBLD2 DCN DNAH3 DYSF EFNB2 EFS EMILIN2 ETFDH F2RL2 FAM110B FHAD1 FOXL2NB FRK FRMD4B FRMPD4 FTCD GABBR2 GDA GGCT GLDN GLI3 GNA14 GRAMD1C HAND2 HLX HOXA11 HOXA13 HOXA5 HOXB3 HOXB4 HOXB6 HOXB7 HOXC10 HOXC11 HOXC4 HOXC5 HOXC6 HOXC8 HOXC9 HOXD10 HOXD11 HOXD13 HS3ST3B1 HSPA4L IL17D IL18 INHBA IRX1 ISLR ITGA8 ITGB2 ITM2C KCNJ6 KCTD16 KLHL29 KRT18 KRT8 LAMP5 LGR5 LPXN LRP1 LRRC15 MAB21L2 MAP7D2 MBNL3 MEIS1 MEIS2 MICALL1 MMP9 MOK MRAP2 MYOC NPY1R NRG2 NSA2 NYNRIN OMD PADI2 PAX9 PCDH1 PCDH10 PCDH12 PDE2A PDE4D PGM2 PITX1 PLA2G2A PLAG1 PNMA8B PNRC1 PRAME PTPRQ PXDNL RAB3B RAP1GAP RASL12 RASSF2 RFTN1 RNF152 ROR2 RPLP1 RUNX1T1 SALL1 SFRP4 SFXN2 SHISA3 SKAP2 SLC12A7 SLC67A1 SLC6A15 SMAGP SSBP2 ST3GAL5 STMN3 SUSD2 TBCC TBX18 TBX2 TBX5 TFAP2C TSHZ3 WSCD2 WWC3 XRRA1 ZBED8
Column: ncomms14852-s2.xls-Supplementary_Data_1-gene_name

Paper: PMC5376654
